Paper: PMC9566921
Source: Rummagene, which extracts columns of genes from supplementary tables. Genes are given as human symbols even where the study used another organism, and not in the table's order.

Column: jci-132-157962-s112.xlsx-table_S1-Unnamed_2
Caption: Supplemental tables 1-6
Genes (27): B3GAT1, CCR4, CCR6, CCR7, CD14, CD19, CD27, CD28, CD38, CD4, CD40LG, CD69, CD86, CD8A, CXCR3, GPR15, IL10, IL13, IL17A, IL3RA, IL4, IL7R, IL9, NCAM1, PTGDR2, SELPLG, TNFRSF9
